Source: Rummagene, which extracts columns of genes from supplementary tables. Genes are given as human symbols even where the study used another organism, and not in the table's order.

Genes (5): CENPX, ACKR2, DIO3, MAB21L3, UBA7
Column: 41467_2023_44218_MOESM4_ESM.xlsx-Fig2c-donor
Caption: Source Data

Paper: PMC10761954
